Gene lists read by software from the paper's tables and supplementary files (Rummagene). Names were converted to human gene symbols, whatever the organism studied; row order is not kept.

Genes (90): AAGAB, ACOXL, AFF1, AHI1, AKAP11, ANKRD27, ANKRD46, ANTXR2, APIP, ARAP1, ARID5B, ATG16L1, BCL11B, BZW2, CBLB, CCNT2, CD226, CD247, CD44, CDKAL1, CISD1, CLEC16A, CLIC4, CSGALNACT1, DDX6, DOT1L, ELL, EPSTI1, ERAP2, ERGIC1, ERMP1, FAM120A, FOXK1, GLB1, GNA12, IL12RB1, IL1R1, IL1R2, IL7R, INPP5D, IPMK, IQCH, IQGAP1, ITGA4, JAK1, KANSL1, LNPEP, LRRFIP2, LUC7L2, LYST, MAPK1, MAPT, MAST3, MLH1, MOB3B, PDHX, PEX14, PHC3, PIGX, PLEC, PPA2, PSMB7, RAB2A, RAD50, RBPJ, RCOR1, RNASET2, RNF19A, RUNX3, SESN1, SLC25A19, SLC39A8, SLC9B1, SMAD3, SMG6, STAT3, STAT5B, TGFBR3, THADA, THEMIS, TMEM39A, TMPRSS3, TNFRSF11A, TRAF3, TSPAN14, TTC1, TTC33, VAV3, ZCCHC2, ZMIZ1
Column: 41588_2026_2776_MOESM8_ESM.xlsx-Figure_3g-Gene

Genes (250): ACO2, ACOXL, ADRA1B, AFF1, AHI1, AHR, ANKRD27, ANTXR2, AP1S3, AP5Z1, ARAP1, ARHGAP15, ARID5B, ATG16L1, ATP2B4, ATXN1, ATXN7L1, B3GNT2, BACH2, BATF3, BCL10, BCL2L11, BCL6, BCL9L, BDH2, BLTP1, C11orf21, C12orf42, CAMK2G, CAMK4, CBLB, CBLL1, CCL20, CCNT2, CCR4, CCR7, CD226, CD247, CD28, CD44, CD58, CD80, CDC50A, CEBPB, CEBPG, CEP57L1, CHD7, CIITA, CISD1, CLEC2D, COQ10B, CPEB4, CRADD, CSGALNACT1, CSK, CTLA4, CXCR5, DOT1L, DPEP2, DUSP1, DUSP22, EGR2, ELF1, ELL, EMSY, ERAP1, ERAP2, ERMP1, ETS1, ETS2, F12, FAM120AOS, FASLG, FBRS, FKBP5, FOSL2, FOXO1, FURIN, GALC, GATA3, GDI2, GFI1, GNA12, GPR174, GPR18, GPR183, GRB2, GTPBP8, HIF1A, ICOS, IFNLR1, IKZF1, IKZF3, IL10, IL12RB1, IL13, IL1R1, IL2, IL23R, IL2RA, IL31, IL5, IL6R, IL7R, INAVA, IQCH, IQGAP1, IRF1, IRF8, ITGA4, ITGAL, ITPKA, ITPKB, JAK1, JAZF1, JUND, KANSL1, KCNJ11, KIF3A, KLF13, KLF2, KLLN, LBH, LEF1, LIF, LIX1, LMAN2, LRRFIP2, LSM4, LYST, MACIR, MAF, MAML2, MANBA, MAP3K8, MAPK1, MAPT, MB21D2, MED20, MED24, MLH1, MOB3B, MRPL1, MRPS31, MYC, NAGLU, NCDN, NCF2, NCR3LG1, NEK6, NFKB1, NR1D1, NRIP1, NRROS, ORMDL3, PAM, PDGFB, PDHX, PEX14, PFKFB3, PHC3, PIM3, PLAC8, PLAU, PLEC, PLEK, PLEKHA1, PLEKHJ1, PLXNB3, PLXNC1, PPARD, PRKCB, PRKCI, PRR14, PTGER4, PTPN2, PTPRC, PXK, RAB2A, RAPH1, RASGRP1, RBPJ, RGS14, RHOH, RMI2, RNASET2, RNF114, RNF19A, RUNX3, SATB1, SIK3, SLA, SLAMF6, SLC15A4, SLC25A37, SLC9A8, SMAD3, SMG6, SNU13, SOCS1, SOCS3, STAT3, STAT5A, STAT6, STK39, SYP, TAB2, TAGAP, TBX21, TCF7, TENT4A, TET2, TGFB1, TGFBR3, THADA, THEMIS, TIGD6, TIMMDC1, TMEM187, TNFAIP3, TNFRSF11A, TNFRSF14, TNFSF4, TOB2, TOM1, TRAF1, TRAF3, TRIB2, TSPAN14, TTC1, UBAC2, UBASH3A, UBE2D3, UBE2J2, UBLCP1, UBXN6, VAV3, VGLL4, WEE1, ZBTB10, ZC3HAV1L, ZEB2, ZFP36L1, ZFP36L2, ZFP90, ZMIZ1, ZNF184, ZNF552, ZNF652, ZSCAN26
Column: 41588_2026_2776_MOESM16_ESM.xlsx-Extended_Data_Figure_4e-MCC_Prioritized_Gene

Genes (230): ACOXL, ADO, AHI1, AHR, AMZ1, ANKRD27, ANKRD46, ANTXR2, AP1S3, AP3D1, AP5Z1, ARHGAP15, ARID5B, ATG16L1, ATP2B4, ATXN1, B3GNT2, BACH2, BBS12, BCL10, BCL2L11, BCL6, BLK, BLTP1, C12orf42, C1QTNF12, CAMK2G, CAMK4, CBLB, CCDC80, CCDC97, CCL20, CCND3, CD226, CD247, CD28, CD44, CD80, CDHR3, CHD7, CHRNA9, CIITA, CISD1, CISD2, COG6, COQ2, CPEB4, CRADD, CRNN, CSGALNACT1, CSK, CTLA4, CXCL13, CXCR5, DEF6, DLD, DOT1L, DPEP2, DUSP1, DUSP22, ELF1, ELL, EPM2AIP1, ERAP1, ERAP2, ERMP1, ETS1, FAM120AOS, FASLG, FES, FILIP1, FOSL2, FOXO1, GAGE10, GATA3, GFI1, GPR174, GPR18, GPR183, GPR35, GPR65, GRB2, GSDMB, IFNLR1, IKZF1, IKZF3, IL10, IL12B, IL12RB1, IL12RB2, IL13, IL21, IL2RA, IL7R, INAVA, IQGAP1, IRF1, IRF8, ITGAL, ITM2A, ITPKA, ITPKB, JAK1, JAZF1, JUND, KCNJ11, KIAA0319L, KIF3A, KLF13, KLF2, LBH, LEF1, LIF, LPP, LRRC32, LRRC43, LRRFIP2, LYST, MACIR, MAF, MAML2, MANBA, MAPT, MB21D2, MMEL1, MOB3B, NCF2, NEK6, NFKB1, NR1D1, NRROS, OLIG3, PAM, PDE2A, PDGFB, PEX14, PHB1, PIM3, PLEC, PLEK, PLEKHA1, PLXNC1, PRKCB, PRKCH, PRKCI, PRM1, PRR14, PSMG1, PTGER4, PTPN2, PTPRC, PXK, RAB2A, RAD50, RASGRP1, RBPJ, RENBP, REV3L, RGS14, RNASET2, RNF114, RTKN2, RUNX3, SESN1, SF3B1, SH2D4B, SHE, SIK3, SLA, SLC15A4, SLC1A2, SLC25A37, SLC34A1, SLC6A7, SLC7A10, SLC9A8, SLC9B1, SMAD3, SMARCE1, SMG6, SOCS1, SOCS3, STAT3, STAT5B, STAT6, STH, STK39, SWAP70, TAB2, TAGAP, TATDN3, TBKBP1, TENT4A, TET2, TG, TGFBR3, TH, THADA, THEMIS, THRA, TIMMDC1, TMEM163, TMEM187, TNFAIP3, TNFRSF11A, TNFRSF14, TNFSF18, TOB2, TOM1, TRAF1, TRAF3, TREH, TRIB2, TRIM27, UBAC2, UBASH3A, UBXN6, USP25, VANGL2, VAV3, VDAC1, VGLL4, YPEL1, ZC3HAV1L, ZFP36L1, ZFP36L2, ZMIZ1, ZNF552, ZNF689, ZSCAN26
Column: 41588_2026_2776_MOESM16_ESM.xlsx-Extended_Data_Figure_4e-Nearest_Gene_to_SNP

Genes (660): ADNP, AEBP2, AFF1, AGO1, AGO2, AHR, ARHGAP35, ARID1B, ARID2, ARID3A, ARID4B, ARNT, ASH1L, ASH2L, ATF1, ATF2, ATF3, ATF4, ATF7, ATM, BACH1, BATF, BCL11A, BCL11B, BCL3, BCL6, BCL6B, BCLAF1, BCOR, BHLHE40, BMI1, BRCA1, BRD4, BRD9, CAVIN1, CBFA2T2, CBFA2T3, CBFB, CBLL2, CBX1, CBX2, CBX3, CBX5, CBX8, CC2D1A, CCAR2, CDC5L, CEBPA, CEBPB, CEBPG, CEBPZ, CHAMP1, CHD1, CHD2, CHD4, CHD7, CLOCK, COPS2, CREB1, CREB3, CREB3L1, CREBBP, CREM, CSDE1, CTBP1, CTBP2, CTCF, CUX1, DDX20, DEAF1, DEK, DIDO1, DMAP1, DNMT1, DNMT3B, DPF2, DRAP1, E2F1, E2F4, E2F5, E2F6, E2F7, E2F8, E4F1, EBF1, EED, EGR1, EGR2, EHMT2, ELF1, ELF3, ELF4, ELK1, EMSY, EP300, EP400, ERF, ESR1, ESRRA, ETS1, ETS2, ETV1, ETV4, ETV5, ETV6, EWSR1, EZH2, FEZF1, FIP1L1, FOS, FOSL1, FOSL2, FOXA1, FOXA2, FOXA3, FOXJ2, FOXK2, FOXM1, FOXP1, FOXP2, FUS, GABPA, GABPB1, GATA1, GATA2, GATA3, GATA4, GATAD1, GATAD2A, GATAD2B, GFI1B, GLI2, GLI4, GLIS1, GLIS2, GMEB1, GMEB2, GTF2A2, GTF2E2, GTF2F1, H2AZ1, H3-3A, HBP1, HCFC1, HDAC1, HDAC2, HDAC6, HDAC8, HDGF, HES1, HHEX, HIC1, HINFP, HLF, HLTF, HMBOX1, HMG20A, HMG20B, HNF1A, HNF4A, HNF4G, HNRNPH1, HNRNPK, HNRNPL, HNRNPLL, HNRNPUL1, HOMEZ, HSF1, ID3, IKZF1, IKZF2, IKZF3, IKZF5, ILF3, ILK, INSM2, IRF1, IRF2, IRF3, IRF4, IRF5, IRF9, JUN, JUNB, JUND, KAT2A, KAT2B, KAT7, KAT8, KDM1A, KDM3A, KDM4A, KDM4B, KDM5A, KDM5B, KHSRP, KLF1, KLF10, KLF11, KLF13, KLF14, KLF16, KLF17, KLF4, KLF5, KLF6, KLF7, KLF8, KLF9, KMT2B, L3MBTL2, LARP7, LCORL, LEF1, MAFF, MAFG, MAFK, MAX, MAZ, MBD1, MBD2, MCM2, MCM3, MCM5, MCM7, MEF2A, MEF2B, MEF2C, MEF2D, MEIS2, MGA, MIER1, MIER2, MIER3, MITF, MIXL1, MLLT1, MLX, MNT, MTA1, MTA2, MTA3, MXD3, MXI1, MYB, MYBL2, MYC, MYNN, MYRF, MZF1, NANOG, NBN, NCOA1, NCOA2, NCOA3, NCOA4, NCOA6, NCOR1, NEUROD1, NFATC1, NFATC3, NFE2, NFE2L1, NFE2L2, NFIA, NFIB, NFIC, NFIL3, NFKBIZ, NFRKB, NFXL1, NFYA, NFYB, NFYC, NKRF, NONO, NR0B1, NR2C1, NR2C2, NR2F1, NR2F2, NR2F6, NR3C1, NR4A1, NRF1, NSD2, NUFIP1, OSR2, OVOL3, PAF1, PATZ1, PAX5, PAX8, PBX2, PBX3, PCBP1, PCBP2, PHB2, PHF20, PHF21A, PHF5A, PHF8, PKNOX1, PML, POLR2A, POLR2B, POLR2G, POLR2H, POU2F2, POU5F1, PPARG, PPP1R10, PRDM1, PRDM10, PRDM12, PRDM2, PRDM4, PRDM6, PRPF4, PTBP1, PTTG1, PYGO2, RAD21, RAD51, RARA, RB1, RBAK, RBBP5, RBFOX2, RBM14, RBM15, RBM17, RBM22, RBM25, RBM34, RBM39, RBPJ, RCOR1, RCOR2, RELA, RELB, REPIN1, RERE, REST, RFX1, RFX3, RFX5, RFXANK, RLF, RNF2, RUNX1, RUNX3, RXRA, RXRB, SAFB, SAFB2, SALL2, SAP130, SAP30, SCRT1, SCRT2, SETDB1, SFPQ, SIN3A, SIN3B, SIRT6, SIX4, SIX5, SKI, SKIL, SMAD1, SMAD2, SMAD4, SMAD5, SMARCA4, SMARCA5, SMARCB1, SMARCC2, SMARCE1, SMC3, SNIP1, SNRNP70, SOX13, SOX5, SOX6, SP1, SP2, SP3, SP7, SPI1, SREBF1, SREBF2, SRF, SRSF1, SRSF3, SRSF4, SRSF7, SRSF9, SSRP1, STAT1, STAT2, STAT3, STAT5A, SUPT20H, SUPT5H, SUZ12, SYNCRIP, TAF1, TAF15, TAF7, TAF9B, TAL1, TARDBP, TBL1XR1, TBP, TBX21, TBX3, TCF12, TCF7, TCF7L2, TEAD1, TEAD2, TEAD3, TEAD4, TFAP4, TFE3, TGIF2, THAP1, THAP11, THRA, THRAP3, THRB, TOE1, TRIM22, TRIM24, TRIM25, TRIM28, TRIP13, TSC22D4, TSHZ1, U2AF1, U2AF2, UBTF, USF1, USF2, VEZF1, WRNIP1, WT1, XRCC3, XRCC5, YBX1, YBX3, YY1, YY2, ZBED1, ZBED5, ZBTB1, ZBTB10, ZBTB11, ZBTB12, ZBTB17, ZBTB2, ZBTB20, ZBTB21, ZBTB25, ZBTB26, ZBTB33, ZBTB40, ZBTB44, ZBTB48, ZBTB49, ZBTB5, ZBTB6, ZBTB7A, ZBTB7B, ZBTB8A, ZC3H11A, ZC3H8, ZEB1, ZEB2, ZFHX2, ZFP1, ZFP3, ZFP36, ZFP37, ZFP41, ZFP64, ZFP69B, ZFP91, ZFX, ZGPAT, ZHX1, ZHX2, ZIC2, ZIK1, ZKSCAN1, ZKSCAN8, ZMIZ1, ZMYM3, ZNF101, ZNF112, ZNF114, ZNF121, ZNF132, ZNF133, ZNF138, ZNF140, ZNF143, ZNF146, ZNF148, ZNF155, ZNF157, ZNF16, ZNF169, ZNF174, ZNF175, ZNF18, ZNF184, ZNF189, ZNF19, ZNF195, ZNF197, ZNF2, ZNF202, ZNF205, ZNF207, ZNF211, ZNF213, ZNF214, ZNF217, ZNF221, ZNF223, ZNF23, ZNF239, ZNF24, ZNF248, ZNF263, ZNF266, ZNF274, ZNF280A, ZNF280C, ZNF280D, ZNF282, ZNF292, ZNF3, ZNF300, ZNF302, ZNF311, ZNF316, ZNF318, ZNF324, ZNF331, ZNF335, ZNF34, ZNF341, ZNF350, ZNF354B, ZNF354C, ZNF362, ZNF366, ZNF37A, ZNF384, ZNF391, ZNF394, ZNF395, ZNF398, ZNF404, ZNF407, ZNF416, ZNF423, ZNF426, ZNF433, ZNF449, ZNF473, ZNF48, ZNF488, ZNF491, ZNF493, ZNF501, ZNF507, ZNF510, ZNF511, ZNF512, ZNF512B, ZNF513, ZNF514, ZNF518A, ZNF521, ZNF524, ZNF529, ZNF530, ZNF544, ZNF547, ZNF548, ZNF549, ZNF555, ZNF558, ZNF560, ZNF561, ZNF571, ZNF574, ZNF577, ZNF580, ZNF584, ZNF589, ZNF592, ZNF596, ZNF610, ZNF614, ZNF621, ZNF622, ZNF624, ZNF629, ZNF639, ZNF644, ZNF652, ZNF654, ZNF658, ZNF660, ZNF662, ZNF664, ZNF670, ZNF677, ZNF680, ZNF687, ZNF692, ZNF697, ZNF7, ZNF701, ZNF704, ZNF707, ZNF740, ZNF747, ZNF76, ZNF766, ZNF768, ZNF770, ZNF776, ZNF777, ZNF785, ZNF791, ZNF792, ZNF8, ZNF83, ZNF830, ZNF837, ZNF843, ZSCAN16, ZSCAN18, ZSCAN21, ZSCAN23, ZSCAN26, ZSCAN29, ZSCAN30, ZSCAN4, ZSCAN5A, ZSCAN5C, ZSCAN9, ZXDB, ZZZ3
Column: 41588_2026_2776_MOESM19_ESM.xlsx-Extended_Data_Figure_8c-Unnamed_1

Paper: PMC13649568
